Paper: PMC11337214
Gene lists read by software from the paper's tables and supplementary files (Rummagene). Names were converted to human gene symbols, whatever the organism studied; row order is not kept.

Column: tx3c00312_si_002.xlsx-Table_S2-Unnamed_13
Genes (76): MAT2A SNX1 EFEMP1 NIBAN1 PSPH POFUT1 MDH2 PGK1 ALDH7A1 FBXO2 EIF1 PTBP3 DPYSL2 BANF1 HNRNPUL1 UCHL1 G6PD EPPK1 CNOT12 ADH5 ANXA6 PDLIM1 DUT TES FDPS HYOU1 HAT1 RRM1 ACTN4 TPM1 P4HB FSCN1 PRKCSH EHD2 TBCD SOD2 EPS15L1 CKMT1A GOT1 PPP2R2A COX5B DDX5 TGM2 GPI P4HA2 TAGLN2 ALDOA PNP RPS16 ASF1B ASS1 ALDOC ENO1 PLPBP ASNS TCEA1 ATP5F1A CCN1 PKM SERPINH1 PSAT1 SUSD2 ALDH18A1 FN1 HNRNPH3 PCYOX1 TP53 SH3GLB2 PIN4 RECQL EXOSC7 STMN1 FASN NQO1 OAT STAT3
